Paper: PMC6722128
Gene lists read by software from the paper's tables and supplementary files (Rummagene). Names were converted to human gene symbols, whatever the organism studied; row order is not kept.

Column: 41598_2019_Article_49052.nxml--Gene
Caption: Supplementary Table S3 showed the number of functional annotations before and after filtering. Only **2**  Frameshift mutations observed in two or more familiesPRAMEF12SHCBP1LPRR21POLNCHST15CHST9
Genes (6): CHST15, CHST9, POLN, PRAMEF12, PRR21, SHCBP1L

Column: 41598_2019_49052_MOESM5_ESM.xlsx-Sheet1-Unnamed_6
Caption: As shown in Supplementary Tables S4 and **S5**  Table S5 The Stop-loss and Stop-gain Mutation
Genes (77): ADAMTS12, ANKDD1B, ARMS2, ASCC1, ASMTL, CC2D2A, CCDC66, CDH15, CDH2, CHIT1, CLDN5, CNTN5, CPN2, DBI, DCANP1, DNAH11, EFCAB13, FAM187B, FAM8A1, FANK1, FCRL6, FLG2, FOXD4, FRMD5, GGT6, GPSM1, H2BW2, HLA-A, HLA-DQB1, HLA-DRB5, IDO2, IFNA10, IFNE, IL17RB, KISS1, KRT37, KRT38, KRTAP1-1, LCE1D, LCN10, LPL, MOB3C, MROH2A, MROH2B, MS4A12, NLRP8, NT5C2, OBSCN, OR10X1, OR14C36, OR1B1, OR1S1, OR2L8, OR4C16, OR4X1, OR51Q1, OR52E8, OR5B17, P4HA3, PABPC3, PCBP3, PRSS48, PTCHD3, PZP, SEMA4B, SLC22A24, SRA1, SYNE2, TAS2R46, TLR5, TTC22, UNC93A, VOPP1, VPS13B, WWTR1, ZNF568, ZNF773
